Paper: PMC6083487
Gene lists read by software from the paper's tables and supplementary files (Rummagene). Names were converted to human gene symbols, whatever the organism studied; row order is not kept.

Column: 8929057.f5.xlsx-Sheet1-Epigenetic_Modifiers
Caption: Supplement 5: table listing all epigenetic modifiers according to the current IPA database. This list was used for searching any common genes encoding epigenetic enzymes in our list of significant genes as obtained after MeDIP chip analysis on citalopram-treated human cells  Click here for additional data file
Genes (210): NIPBL, TET2, CHD1, SETD6, PRDM16, GTF3C1, KDM5C, HDAC6, PCNA, BRD4, PPP4R3A, EP300, KMT5C, HELLS, CHD5, TP53BP1, INO80, MBD4, KDM4C, CREBBP, CTCF, ATXN7, SETD4, SETDB2, HDAC8, HCFC1, PRDM7, ALKBH3, EYA3, SMARCB1, HDAC4, UTY, SETDB1, SRCAP, GLYATL1, PPP4R3C, KDM4A, KDM2B, CBX5, PRDM13, SETD2, PRDM15, CHD2, JMJD6, CBX7, TDG, TET3, CHD8, CHD9, SETMAR, PRDM8, KAT6B, PRDM2, KDM2A, GATAD2B, PRDM12, PRDM1, SMYD5, SIRT7, MECOM, SETD9, UHRF1, ZMYM5, HDAC5, PRMT1, ZMYM6, IDH1, KDM1A, DNMT1, TRRAP, PHF6, KDM1B, EHMT1, PRMT8, EHMT2, HDAC2, KDM5D, KAT7, CLOCK, PRDM9, BRD8, SETBP1, MBD1, ALKBH1, SETD7, SIRT3, EZH2, PRDM4, HDAC1, DUSP1, EYA2, SUV39H1, KMT2A, BTAF1, CHD6, DHX30, EP400, TAF3, BRPF1, DNMT3L, KAT6A, NCOA3, KMT2C, KDM3B, PPP4R3B, NCOA5, GABRG1, KDM3A, HDAC3, ASH1L, ZMYM3, MBD3, CHD4, SMCHD1, DNMT3A, EYA1, BPTF, SIRT1, PRMT2, TTF2, SMARCA4, KMT5A, POGZ, GATAD2A, KDM6B, CARM1, ZMYM4, NCOA1, NCOA2, EED, ZMYM1, SMARCA1, MGA, ZMYND8, KDM5B, NSD1, NSD2, ATRX, MGMT, PRDM5, HDAC9, PRMT9, CHD7, SMARCA5, ZBTB38, NCOA6, TAF1, PHF8, PRMT3, AICDA, DNMT3B, MECP2, EZH1, FTO, HCFC2, APOBEC1, KAT2B, RAD54L, SIRT6, SUV39H2, SETD5, CHD3, JMJD1C, SETD1B, KAT5, KMT2E, PRMT5, ZMYM2, KDM4D, SIRT5, SET, HDAC10, ERCC6, ADNP, PRDM11, SETD3, SMYD2, KMT5B, SIRT4, ZBTB4, PHF2, MBD2, SMYD4, SUZ12, KAT8, TET1, KDM4B, PRDM6, SMYD3, PRDM10, MORF4L1, KDM5A, DOT1L, HDAC7, PRMT7, KDM6A, EYA4, SMYD1, HDAC11, NCOA7, PRDM14, SETD1A, KAT2A, ZBTB33, SMC1A, RAG2, SIRT2, NCOA4, IDH2, PRMT6

Column: 8929057.f3.xls-Significant_peaks_split-Gene
Caption: Supplement 3: table with list of significantly differentially methylated peaks (p < 0.01) that lie within 2000 base pairs of the transcription start site of a gene, used as raw data for Ingenuity Pathway Analysis. Hypomethylated gene promoters with significantly differentially methylated peaks were assigned positive signs and hypermethylated gene promoters were assigned negative signs as opposed to the list in Supplement 1, to correlate with upregulation or downregulation of gene-expression, respectively  Click here for additional data file
Genes (582): TMSB10, SORCS3, G2E3, FERD3L, CLCN6, PAK6, IDNK, TPST1, C12orf57, FN3K, LSP1, NEU4, SOX3, IK, MON2, SGSM1, ABTB1, GSE1, GLI1, SSH3, OTUD6A, NAA38, CDHR2, CLDN2, KLHL40, PHLDA2, CABIN1, AMN, ARHGEF16, CD96, HOATZ, BABAM2, TBL1Y, PRRT2, CTSL, SDHD, SNAP29, POLR2H, RPL15, TRIM42, SH3BP2, OR2T3, MYL12B, ZNF486, TRIM72, TEX35, KRTAP9-3, RAPGEF4, PIGQ, SLC25A10, PRKCD, FUT2, ALKBH5, PLP2, USP3, SNAP25, RAD21L1, CHAT, OLFM1, SPINT2, EMG1, FGF18, GPR50, PLCXD2, POLR2B, CTHRC1, CACNA1E, STK26, MTRES1, DAAM2, DPYSL2, NDFIP2, NDUFA1, TACC1, PPIE, HRH1, DMRTC1, RTL9, WBP1L, TOX2, EZHIP, GNG10, EXOSC7, KCTD3, KIF22, PROM2, AMPD2, GJA4, HSD11B1L, GIPR, SCNM1, FGFR4, OBSCN, PROSER3, USP27X, ZNF581, SIRT1, OR51G1, ZMIZ2, UBE3B, SLC35A4, SSR4, OR8D1, SLC29A3, SIM2, MAPRE3, ASRGL1, MOG, NHLH1, SPDYC, NXPH4, UVRAG, ZNF74, SAA1, DIO3, TTLL10, GALNT12, EFNA1, TMC8, BCS1L, GET1, NUP188, TAS1R3, RUNDC3B, FKBP1B, SH2D4B, TERF2IP, SSNA1, KRTCAP3, REXO2, PRSS21, SNRPE, SLC26A11, ARID3A, BATF, DUSP23, OAS3, MAGEB2, PRELID1, SCGB1D1, ZNF583, UPP1, CBR1, CCDC137, EIF4E2, MXI1, TMCO6, ADO, PPFIA3, GAA, GPR137, CHAC1, THRSP, RFPL3, P2RY2, ZSCAN22, IGFL2, PRM3, ZNF146, TFDP1, CAVIN3, CLEC2L, METRN, PPP1R14C, EIF2A, MDFI, RBM38, IKBKE, IQSEC3, SPTBN4, PRICKLE4, IL19, TNFRSF6B, SLC2A8, FLRT2, SURF2, VWA5A, GINS4, GPS1, MRPL36, TKFC, RTL4, RIPPLY2, ATP6V1B1, CYB561D2, KCTD7, GCDH, ZFP92, TSNAXIP1, DDR1, VCX2, CPLX2, MYO18B, IL21R, SEPTIN9, S100A3, ACADM, HSD17B1, SETBP1, IRGC, IL1RAPL2, OR4K17, TMEM213, TLDC2, MAPK8IP2, OXT, RSAD1, WDR62, LENG9, TTC38, THTPA, TPSB2, MT4, TTYH3, HHAT, NAGK, SDSL, LTB4R, MAST1, ASMT, ALDOA, TREX1, OR2L13, RNF113A, OSBPL2, PALD1, KRTAP10-6, MC5R, TIMM8B, MARVELD2, DNAJB5, DTX4, SOCS7, SH3GL2, HSPB6, SOX11, ING2, CACNA1D, CFAP77, CYP2W1, TIMM8A, AAR2, AHCYL1, GRB7, ERICH4, RSRC1, UBA5, FAM217B, MGAT5, RUNDC3A, AOC3, PNN, CXCL2, GOLT1B, MLNR, LIME1, KCNQ1, PRR35, RARA, MED15, HDAC6, GCNT2, AMH, PWP2, CGB3, TMEM204, CCM2L, WNT10A, LSM14B, NAXD, HPCAL1, ISLR, HEXB, OR52K2, SLC5A11, ZNF544, CUL9, TMEFF1, FNDC1, RBPMS, CT45A1, ZNF525, EMX1, EGFL7, LYSET, TMEM214, SAMD8, ITGBL1, TPM4, WNT5B, PABPC3, LZTS2, TSC22D2, PLAAT4, KCNAB1, LCNL1, AUTS2, CD3E, LLGL1, GRK1, SEPTIN3, LPP, BPIFA3, DMRTC1B, LEUTX, DEFB118, OXLD1, ADIG, EFCC1, HSP90AB1, DNAJC10, TNFRSF11A, TRABD, MAT2A, IL24, MALSU1, SLC35F1, GATAD1, NPR2, PATE3, ZNF225, KIR2DL1, HES4, MIB1, VPREB1, NDUFS6, APOC3, POMT1, SCP2, WRAP53, DLL3, NDUFA2, TOE1, CHCHD6, SLC25A47, PCIF1, PRSS23, FAT4, SPCS3, KDELR3, GLP1R, SST, DOK7, CCL17, PAEP, NLRP3, GRIN1, TCEAL1, MUC2, CCDC28B, SMIM5, LDHAL6A, BAIAP3, SUGT1, SLC32A1, TBC1D24, SIVA1, VTA1, SLC2A4RG, SLC25A25, F2R, CCDC183, BAX, SLIT2, CCR6, RBPJ, PCMT1, CSF2RB, COL6A1, SMG7, MEST, OR9G9, PPP1R16A, FZD6, KCNN1, LAMTOR2, ZBTB48, PPFIBP1, OR1G1, HOXC5, ACP7, MID1IP1, SWSAP1, CD9, SGK3, BPI, NFKB2, ARL6IP4, SV2C, MMP14, PSMD7, CHCHD5, AQP6, CBR3, MAGEA4, ELOVL3, SSC5D, AXL, UFSP1, PDX1, WTAP, IL3, HYLS1, ARMC7, PLPPR1, CHAMP1, OR2M5, ZBTB10, OR9G1, POLR3G, TMEM170B, RANBP1, MT1E, MVB12A, TMEM63C, EIF1B, OR10G4, WFDC1, ZSCAN20, ZAP70, FAM111B, CCND2, INHBE, SENP3, PDE4A, HOXC10, LCE2D, CDK3, INHBB, NRXN3, TMIE, PAX1, TACC2, BTG2, SETDB2, OR5F1, CIC, KCNC1, TMEM98, BTN3A2, PCBP1, PI16, OSBPL6, NOL7, SMAP1, C4B, TOGARAM2, BRINP2, RNASE2, TAF10, GLRX5, IFITM5, TMEM200A, ZNF580, ENDOG, STX12, CIMAP3, CSF2RA, TGFB1I1, NKD1, MACF1, ZCCHC17, RPS6KB1, DISP2, TCP11L1, SFXN3, OR6B2, MRGPRG, RAB33A, U2AF2, SERPINE3, ADORA2B, CTXN3, PCOLCE, POP4, UBE2QL1, RPS24, CTDSPL, MTHFD2, RTL8C, CXCR4, AGBL5, SNRPB2, VPS4A, APOE, PIWIL4, CNIH3, KCNC4, ANO7, MPST, TRAPPC12, SPNS2, S100A9, CYB5D1, ADAMTS13, IGF2BP1, ZFYVE27, CCNB2, APLP2, YWHAB, FOXN1, PPP1R1B, GINM1, NLRP14, NOMO3, IL13, DGKD, CEL, RO60, ZNF446, PTOV1, AFF2, PRR21, SLC25A33, RFX4, GUCY2D, D2HGDH, SERPINB7, ELN, TSPO, NEK6, GATA6, TMED3, PTPRE, PPP2R5C, NAT14, DCLRE1B, PPCDC, GUCA1A, SCPEP1, POU4F2, DMRT1, MUC20, TLX3, TDG, TADA2B, SLC5A5, FKBP10, MADD, UGP2, FABP6, CCT8L2, CD37, PTPA, LYPLA2, SET, WDR83, PLB1, MRPL52, TMEM198, TMEM89, AVPR2, NPTX2, AVL9, ZNF568, TAMALIN, ZNF623, GPIHBP1, AKAP13, FOXG1, TEDC2, TBL1X, URM1, ARIH1, ADAMTSL2, PTCHD1, FNDC8, KRTAP13-4, LTA, PHLPP1, YWHAH, ANKRD33B, CATIP, NPW, LDLRAD4, TSPAN4, OXA1L, CCDC74A, KLHDC10, FLNB, CLASRP, ELP2

Column: 8929057.f4.xls-Sheet0-2000-2016_QIAGEN_All_rights_reserved
Caption: Supplement 4: table listing all genes implicated in psychological depression curated by current IPA database. Information regarding gene/molecule and their respective Entrez Gene IDs for human, mouse, and rat are specified. This list was used for searching any common genes in our list of significant genes as obtained after MeDIP chip analysis on citalopram-treated human cells  Click here for additional data file
Genes (376): GABRD, GRIA1, AVPR1A, FABP6, NTRK1, PDE9A, DRD2, GRIK1, GATM, CRYAB, PSEN1, GABRB2, CHRNB4, CHRNB3, BDNF, CACNB1, TBC1D15, ADRA2A, SEC24C, RTN4, EBP, MYOZ3, CHRNG, SCN1A, RAP1GAP, GABRR3, BTG1, SFPQ, MICAL2, UCN3, CAD, ACHE, PGR, SGCE, VIM, APOA5, CXCL8, VAMP2, GRIN2A, MC1R, GABRA4, CHRNE, CXCL10, AHCY, ATP1A3, APP, NCAM1, FGFR1, PDE10A, DEAF1, ATP2A2, KCNH2, EIF6, CNR2, APOE, GAD1, PSMD13, CHRNA3, PDE5A, RAC3, SIGMAR1, PPBP, ADRA2C, CHRNA7, SLC6A3, CD3E, FGFR2, SCN1B, SCN5A, HCRTR2, DHFR, DIMT1, DCTN1, VPS13B, CNKSR1, DAP3, GRM2, GRIK2, DRD4, ITGA2, ADORA3, AMBP, TERT, HSD17B1, MED12, MTSS2, PRKCSH, CHAT, PSMD9, CHRM3, RING1, ITIH4, POMC, CCIN, NUPR1, CACNA1S, ITGB5, DLG3, MAOA, GCGR, FKBP5, RCAN1, CHRNA1, FGA, DBH, PDYN, GABRB3, DRD1, OPRM1, MRGPRX3, GABRQ, RIMS3, NPY, GABRP, CYP2D6, ADM, IL1B, GRIA3, CYP1A2, CACNA1D, CCKBR, PPARA, PRNP, SLC1A6, MAPT, CHRM2, AGTR1, ABAT, DIO2, GBA1, FNTB, CHRNA10, TNF, GRM5, BTD, CD46, GFRA1, UBE3C, ESR1, ADRA2B, PTGS2, PSIP1, OPRD1, HMGCR, GRIN3B, GABRA1, UBE2S, RYK, GRIN3A, HTR1A, FOXD3, AOC3, ABCB1, ANXA6, IGFBP2, CARTPT, CHRNA5, HTR2B, IBTK, B2M, RNASEH2B, GMIP, PRP4K, ZNRF1, P2RX2, GAS6, OPN4, CHRM5, ATG5, GAD2, NUP62, HTR1B, AVP, PPARG, TYMS, IL10, HTR7, CPLX1, TMEM243, ADRB3, MYOCD, CRHR1, CHRNB1, CREB1, PDE2A, CYP19A1, RAB13, GABRG3, HTR6, HTR2A, RASA4, MDFI, PDE6C, LRP4, MSH3, CACNA1C, DIP2C, MSH2, FZR1, HGS, GRIN1, HRH2, GABRR2, CUX1, SWAP70, KRT17, TACR1, CHRM1, TPH1, SLC6A2, CYP3A4, ATXN2L, GABRA6, SLC6A15, BCL9, APAF1, GRIN2C, B9D1, PRPF19, CHRND, CHRNA2, OXTR, AR, PRPF4, NPAS2, HTR3B, IGF1, CR1, GRM3, GABRA2, TAC1, SOD2, REST, CAMK2A, LRRK2, ACTL6B, EGFR, CRP, NSMF, DRD5, SERPINE1, AQP4, CACNB3, NR3C2, PTN, ACE, GABBR2, TRPV3, PSMA7, NR3C1, HTR3A, TACR2, GDNF, CHRNA6, GABRG2, GSK3B, GABRR1, FDPS, STX1A, CRHR2, CHRM4, PRUNE1, HFE, ZBTB43, BTG2, DRD3, DVL1, THRA, HRH1, MTR, ENSA, PCLO, IL1A, TPH2, HTR1D, A2M, IL4, ALDH5A1, ADORA2A, SEMA3F, NOS1, TTR, NGFR, SLC18A2, LMNB2, OPRK1, TAAR1, ATP8A2, CHGA, BCL6, GNB3, SGK1, PRKAR1A, IL1RN, GABRG1, PRODH2, ABI1, ZKSCAN1, CTR9, ADRA1D, ITPR2, CSNK1D, SLC30A3, S1PR5, MYOM1, PRKCI, GABBR1, CRH, GABRA5, TCF4, CACNB4, CEP68, TSPO, ADRA1B, KIF5B, GRIN2D, GABRA3, TOB1, MAOB, CHRNA4, CLOCK, LRRC23, TLN2, DISC1, ALB, CHRNA9, MTNR1A, NRG1, GABRE, MTNR1B, P2RX7, SYMPK, COMT, FGF9, PF4, CHRNB2, MSC, THRB, ESR2, SLC6A4, WFS1, ADRA1A, HTR2C, LGALS3, LETMD1, KCNK2, GRIN2B, TBX21, ADRB2, CACNB2, HCRTR1, GABRB1, HSD17B6, HTT, THOC1, CACNA1F, ANK3, HUWE1, SSR1, PDE11A, PTPN1, MREG, ADRB1, PDE1A, CYP1A1, OXT, RSU1, MC2R, PSMB4, STAT3, GALR1, FKBP4, NCF1, SMURF1, CACNA2D1, GFAP
